Paper: PMC12228266
Gene lists read by software from the paper's tables and supplementary files (Rummagene). Names were converted to human gene symbols, whatever the organism studied; row order is not kept.

Column: 40478_2025_2071_MOESM1_ESM.xlsx-Table_2-Supplementary_Table_2_FTLD-associated_loci
Genes (24): TARDBP, CHMP2B, MAPT, CHCHD10, DCTN1, GRN, VCP, SOD1, RUNX2, FUS, SQSTM1, TIA1, CCNF, UBQLN2, APOE, OPTN, PRNP, TMEM106B, TREM2, PSEN1, CSF1R, MOBP, STX6, TBK1
